Paper: PMC12767054
Gene lists read by software from the paper's tables and supplementary files (Rummagene). Names were converted to human gene symbols, whatever the organism studied; row order is not kept.

Column: ADVS-13-e12325-s001.docx-0-Gene
Genes (5): GAPDH, MAP2, MAPT, S100A4, VIM
